Paper: PMC10104878 (part 27 of 99)
Source: Rummagene, which extracts columns of genes from supplementary tables. Genes are given as human symbols even where the study used another organism, and not in the table's order.

Column: 41419_2023_5788_MOESM3_ESM.txt--Unnamed_106
Caption: on five independent GBM expression datasets for all the human TFs [33] (Supplementary Table **S2**)  Supplementary Table S2
Genes (885): ZCCHC17 RUVBL1 TOP3B POGZ ATG12 BDP1 ZNF610 ZNF792 PLP1 DDRGK1 SNRNP27 FUT5 ARSD GATA5 CASP2 PIBF1 BAZ2A KCNA5 ANAPC2 DROSHA NAV2 DCAF7 NCAPG ZHX2 GLRX5 LPAR6 NR2C1 ARIH1 YTHDF3 GRP SNCAIP ADRB2 ZNF24 MDFI TAS2R16 TIPRL MOV10 VPS9D1 MAGEA1 ZNF223 AWAT1 PVR PIPOX ZNF627 PDZK1IP1 YTHDC1 DRD5 ZNF205 WEE1 PSMG2 S100A11 ZZZ3 ZNF653 STON1 POGK FRYL LAMB4 CA9 NLRP2 U2SURP GPR27 CYP4F2 HNRNPH2 MME MMP17 HPX ZNF83 KIF21B RCC1 TMEM97 GET1 ALOX12B GPRASP1 CBX1 NUTM1 GALK1 PHYHD1 AP3M2 GALC LRRC28 GPX8 NPAT MOCS2 ZNF544 RFX1 TSEN15 TBL1XR1 ZNF76 FERMT2 MRM3 FOXM1 NCAPH2 AQR TRPC1 ZNF614 RIN1 TMEM59L BYSL SPART PIK3R5 SCGB3A2 FPR1 GAREM2 NTMT1 DGKD RNF14 PAXBP1 TTYH3 ELOVL2 BTBD3 OGDH SAMD8 TUBB1 ZNF99 CFP FBXL3 CTAG2 ILF3 SLC30A2 MTNAP1 PKNOX1 VSTM2L THAP1 PASD1 GSK3A CD6 NOSTRIN PTCHD1 GABRA1 HNF1B CAMK1G BBS10 GOLGB1 MYO1B SOX10 MARK2 LCOR TLK2 COPE AASS CEACAM3 SLC27A4 OGN USF2 SPNS3 BIVM ADAM23 NPRL3 COLQ TMED4 TSC22D1 SLC34A3 CACNA1E ITGA2B MAP3K20 CUL5 EPO KCNH4 RCL1 KCNQ1 COMMD2 INTS7 PHLDB1 ZNF599 GRM5 ZNF189 OMP CTSA VPS54 PIMREG GATA1 DENR TULP4 CD63 NHLH1 DICER1 FAM217B STK40 GABRQ RETREG2 SLC9A8 ZNF418 DPYD GNAI3 PFN1 SLC26A1 PPIB PPP2R2A PIP5K1C ENTPD2 CTSZ TNXB ASF1B DCAF17 TRIM38 FBXL6 GGT5 KCNH7 ZNF438 NFIB COX10 ZNF160 ZNF169 RAB5C SMARCA4 HTN1 MIER2 VPS72 HOXC8 STMN1 GFI1B CLPP KRT4 NUDCD2 CEACAM1 ZNF92 SETBP1 CHST4 TINAGL1 CRHR2 KCNK9 CTC1 SH2B1 DPYSL4 RUBCNL CST1 DFFA RABGAP1L KPNA5 ZFP14 ZNF77 ADPRHL1 NFIX SLC27A3 DUSP26 CKS2 ATP5F1D PKN1 FBXO2 ID1 PKP1 PPP4R3A PRPF31 PTK6 DAB2 PAX4 MAP3K8 NR1H2 ALCAM MACF1 MYCL MTMR1 CD302 ZNF80 VAV1 ZBED8L GXYLT1 CIMAP1D LAIR1 RAD52 SERF2 ZZEF1 SOX18 SLC20A2 STK38 NIFK MC2R PFAS HIC2 ANKRD40CL PHF20L1 ANKRD37 CCNB2 MATCAP2 PRR12 PYCARD ZNF197 ATAT1 NLRX1 PLPP4 MTHFR B4GALNT3 PDGFA ZMYND12 BEST2 DIP2C DSG1 RDX ILF2 TSR3 HIGD2A ATP2A3 KLHL25 KLHL2 RPS6KC1 SLC22A17 COL1A1 TPRN GANAB SOX3 CEP290 ZNF490 CHIC2 GPR68 FAM13C SHLD2 GNA12 APOBEC3C MYF6 ZBTB40 DNAH3 CALML5 SCG3 TSLIG3C TRIM62 ZBTB4 RAB40C PTGR3 CCL11 PGLYRP2 CAVIN1 APC GUCY1B1 AGXT UBAP2 OR6B1 MAPK6 FCAR WDR49 CFDP1 IL6R MISP ZBTB43 NAV1 SH3BP1 PHKG1 LY96 KMT5C USP1 CENPE XRCC1 ZNF580 BCL6B ZNF287 GTPBP3 PRR3 OSBPL5 LUC7L BTBD2 FYN GOSR1 ZNF793 FTCD ATP2A1 CCNP NKRF SARDH KCTD5 S100A1 NUP62CL DHCR7 ATN1 CRTC2 ARHGEF4 JUND ZSCAN26 UBR4 SAFB PRR14 DCLK2 NIBAN1 ATXN3L FLNC RO60 HNRNPUL2 PARP14 CD58 ENPP5 ULBP3 ZNF624 CPEB2 CDK2 ELP3 PIP AHDC1 NFIA ETAA1 FARS2 NEU3 LUC7L2 PYY GTF2F1 LENG8 KLK10 CALD1 DNA2 ZNF816 ZNF680 PITX3 ZBTB22 POLR3G CD3E NIPAL3 ZNF25 SMAD4 POLM PIDD1 RNF24 FERD3L GABRB2 USP21 POU2AF2 DCAF1 PATL1 NCLN ADAM18 FERMT1 GUCY2F ARHGAP6 CFL1 CAGE1 ESRP2 HUWE1 CDC7 FABP2 ACTMAP PDS5B AGO1 NFKB1 NLRP13 URI1 ARPC5L PEX1 PPM1B ADRA2B GJB5 FTHL17 PIGW ZNF786 VEZF1 PJA1 SGPL1 IFRD1 CEP350 TTR IRX2 CLK1 IL17A POLR2C GATAD1 DMAC2 RPS6KB1 CHKA C2CD4B CDCA7L BRD4 SLCO1B3 VPS37B FOXO4 ADM2 GLRA2 DBF4 FAM110D NTF3 OGFR POLR2K GPR25 CHRNE DTNA NCKAP1 MYOG SFMBT2 VASN SEC61A1 UBC ZNF488 PAH IGSF9 PLA2G2D TTC28 ZSCAN21 SPINT1 ASB12 DCTN4 PLOD3 BTAF1 TNIK EPM2A ZNF180 MAGEC3 RTKN2 CDK3 SDR16C5 ATF7IP CAPNS1 LMTK2 OSBPL2 SART3 KCNIP2 RUNX2 DDX19A TNRC6A SUB1 TAOK3 KRT32 ZNF419 FREM3 CTSV NARF HOXA3 PLEKHG6 KAT6B DLX1 MUCL3 SCYL1 CEP20 ARHGAP27 TMEM198 PRDM10 FHOD1 GPX5 AGER HSD17B12 POU3F4 TPPP ZC3HAV1 ARTN DRD4 FAM117B KLK11 MRPL10 YPEL1 GJA3 ZNF558 SIRT1 HSPBAP1 GPR52 TADA1 JUNB LRRC49 SPMIP8 ANKRD17 LYLDT1 TAS2R42 E2F2 DIPK1C KCNE1 LSM6 TRAM2 TYSND1 BCAP31 UBTD1 ZNF318 TPSD1 ING5 WDR7 MYH9 APPBP2 YBX1 RAB11B SMG1 PSMB5 SGSM2 NTAN1 GRK3 JAK3 IBA57 ZNF776 THRA ZNF10 CHERP SENP1 DDX46 SSX5 INPP4A SLC66A1 WWC1 ZNF514 ZFP28 PLAAT3 SUN1 USP47 NXNL1 SACM1L RER1 CDK11A STEAP3 RAB40B GCC2 RC3H1 ACVR2A SRPK1 PABPN1 ZXDB RANBP10 RBM15 BMPR1A SPN PIGR LUM ZNF547 HDAC6 UNC79 MLLT10 KIF12 CCDC91 SLC13A4 RBM45 ZNF260 MRTFA GIPR NR2E3 STING1 RBP3 TNFRSF1B PLSCR1 ZNF566 DOK5 RRN3 TFAP2B PCNX4 CACNG2 ZCCHC10 KARS1 ZNF444 GP9 CACNA1I FAM186A ZNF516 ASXL1 SSBP1 ADGRB2 KATNBL1 CHST10 ACACA RSBN1L ZNF473 HSP90AA1 ZNF768 THOP1 CACNG5 SMAD5 ICE1 ZBTB39 GRM6 HNRNPUL1 RSRC2 FRY CTRL ZSCAN32 PARP10 CREG1 GNAT1 DNMT1 PTBP3 BCAT2 ZMAT3 RPAIN OBP2A ZFR OMG YBX2 COL4A2 RHBG MAP3K5 SMAD6 GNG4 ADAT2 MT1F SFSWAP DRD2 PLEKHG2 AKAP8L SNAPC4 HPN SLC8A1 PLEKHG3 TBC1D5 TNNI2 HTR2C ZNF800 DNAJC2 HNRNPH3 TMC5 ZNF639 PPARA RNPS1 ARAP1 AEBP1 RNASEH2B MAU2 NLGN2 MICU1 ATP8B3 ZNF527 TM4SF1 TKTL1 B3GAT3 CELA2B FASTKD1 FOXA2 CCNK ZNF623 MYADM BTN3A3 CTTNBP2 DLX4 CD79A GTSF1L CXXC4 DSCAM SLTM VWCE CDX2 CFTR RANBP17 VIM BTNL2 FBXO42 LDB1 ZNF496 VTA1 SCAF8 UBE2W SMPD3 PEX12 ZNF428 COX11 ORC4 ZNF337 TIMP1 HESX1 NAA11 CDK5RAP1 DCN ALX4 KRT15 SPRY4 CLBA1 SDC3 NR2C2AP MMP1 TET2 ZBTB48 ZNF43 LILRB2 BCL9L ARFIP1 RHBDL3 SCN3A ZNF354A CHGA IL22 PNLDC1 STX11 GNAS COMP SEMA4G JMJD1C G3BP1 TMC4 MARF1 SUPT4H1 IGFBP1 KLHL9 CDIP1 CFAP74 WNT6 GSTM4 FOXG1 DEK MAPK1IP1L ZNF552 GHRHR NCALD LILRB3 CORO1B ABI1 GATA2 PHETA2 SSX7 TTC17 LRRC43 PRRX1 DNAJB1 MIPEP CHRM5 ENTPD4 HTR1B ZNF383 HOOK3 TCF4 YEATS4 PHF3 PARP11 PDZD7 MTHFD2L HTR3A HTR3B SLC17A9 NFATC4 CLDN18 B3GALT5 OR10H2 THAP7 CCDC134 TACR3 ADGRF1 NPHS2 KCTD7 FOXO3 SASS6 ZFP69B ZKSCAN7 ARPC1B IDE MYOM3 EFEMP1 SERINC2 LAD1 CYP2A7 SFTPB POLG2 GARIN4 DOCK6 PAF1 ZNF507 IPO8 PLCE1 JAG1 DDAH1 DDX52 HMGA1 SPATA32 MVK CYP4F12 ELOC HMGA2 CASR CRX COQ8A EZH1 PRDM12 JMJD6 TBC1D10B OTOR ZNF136 VPS26B RANBP3L DDX20 SDK2 A1BG RDH11 KCNJ5 PRKCSH POPDC3 NLGN1 TGM6 SLX4IP GRAP ZNF20 GID4 TESMIN ENHO GUCA2A UBR5 CARMIL2 GRM7 DNAJC7 EDN2 BLOC1S1 ORAI2 HRK CHRNA4 CCDC61 RAB11FIP2 NEK2 INSL3 OSBPL6 ZNF394 NLE1 MGAT4A KLF12 PIH1D1 ATP2C1

Column: 41419_2023_5788_MOESM3_ESM.txt--Unnamed_107
Caption: on five independent GBM expression datasets for all the human TFs [33] (Supplementary Table **S2**)  Supplementary Table S2
Genes (884): ABHD6 APOA4 KREMEN1 RPL13A DGKA ZKSCAN5 CBLL1 WASHC4 ZC4H2 C8orf74 GPRIN1 SEMA6C RNLS GZMM GJB3 PTER PTPN21 STX10 C19orf25 BCL11B ITGA11 GALNT7 SLITRK1 ZNF599 WFIKKN2 ARPP19 SEC61G HAP1 ZNF786 EDC3 DSEL RECK SIX6 TEF BTBD2 MAML2 FAM178B PPP4R1 LMTK3 ZBTB12 JAG1 PRUNE2 TOM1L1 PLA2G2E KRT4 WDR5B ZNF99 FSCN2 ANO8 APOA1 DLG1 SLC29A1 CFAP410 SYK PHYHIPL SLC44A3 PRRC2B MICB DFFA KRT83 ZNF22 CLU ST6GALNAC2 PLIN1 CSNK1G2 MCM7 UCHL1 ARHGAP12 WTIP BUD31 MBD4 EGFL7 FAM50B HDX GP5 EMC9 JDP2 VIPR2 ABTB2 AMN IGF2BP1 CTDNEP1 DNAJC9 GSTA4 ARHGAP35 ZFP2 SNRPB GUCY2C PARS2 UBALD1 SORBS3 CDK4 CBFA2T2 GPR63 NDUFAF7 LGALS13 USP3 GPD2 SLC12A1 ZNF433 PARP6 SACM1L COX20 GNG11 ZNF41 GDI2 PTPN1 RPS27L CDH2 RPL24 DES MT2A PRKCSH CPT1A STXBP4 OVOL2 NEUROD6 CHPF2 G3BP2 TNFRSF8 TJP3 TSACC NIBAN1 PHF21A MAPK10 CEACAM3 GLP1R C5AR1 FAM13B NKX2-3 DDIT4L TMTC3 SPATA1 C1orf35 BCORL1 DROSHA POMT2 ZSCAN9 AGXT TINAG SLC9A8 CCNL2 MCAM FRA10AC1 GABBR1 GAD2 SMIM3 NFIX PIGR TMCO1 INO80E CHKA EPO FRMPD1 DPY19L2 AGT GINS3 HNRNPH2 TPSAB1 ZNF43 GRM6 PUS3 GALNT10 ZSCAN12 PASK POSTN RCAN2 CCNG2 BTN2A1 HTR1B SLC12A6 KRTCAP3 SMG9 HMGB1 SSTR3 AAMP THOP1 AKAP13 PARVG DNAJC4 SIK2 ZC3H3 CLCNKB IKZF4 PPT1 ZNF567 EMP3 ZNF793 KHDC4 CLEC14A FLT3LG LPP SPIN1 TRIM33 SPPL2B GSTZ1 EEF2 CARD14 ATP4A UST ZEB1 CLASRP PHRF1 GSE1 LYLDT1 OR10H4 SNRPD3 AKR1C1 ALDOA DSC1 USP42 ANKRD37 FOLR3 CACNA1S ZNF532 WDR97 SLC1A7 ASAP1 SPATA31E1 CHD7 S1PR2 SCN5A CHRND RAB38 RNF40 SYDE1 RASGEF1B LRRC75B ZNF71 HIP1 ANTXR1 APC2 ZNF540 DNAJB6 UBQLN4 USP24 CSAD ZNF681 UBE3B ATAD3C KCTD12 POLD1 ACAD8 EPN3 ZNF664 PDIA5 KLK13 GNG5 ZNF74 KLK4 ARMCX4 EMD ESR1 NKIRAS2 SLC6A8 PHF14 R3HDM1 ACE NNMT ZNF14 DHX29 IFT52 RAD23A CXCL8 ADAMTS15 TMEM259 HES6 PPIG XPO7 DNMT1 SPMAP2 PTPRA ZNF521 RUNDC3B TRMT61A OR8B8 ITGA2B AMN1 FBXO4 CCDC9B DNAJA2 TMCC1 GPR19 CD2AP KCNAB3 IKBIP SOX3 ING2 CDC14A ABO TMEM68 DHX30 USP47 CLEC16A GPX7 KPTN NPAS1 SSPN NTRK1 KCNIP1 HEY2 TRPS1 SACK1D BLNK SPATA25 THAP6 MPL ACTMAP CHGA SMURF2 SCRIB CASP3 SYNCRIP TMEM109 NEK8 G6PD TRPM6 CHMP1B IBA57 TUBA1B CCIN DUSP9 ITGB8 ZNF146 CILP DAZAP1 CD5L NPRL3 KLHL7 MLC1 SGK2 SLCO1A2 FBXO17 CENPF SMC3 CACNG2 NEMP1 YY2 NAMPT ACD GRIA4 METTL3 ZNF548 MUC6 DMWD LAMP1 C2 SRSF11 GNB1 GATA1 CENPU LRRC37B CCDC33 FSHB PSME1 PRPF38A SIPA1 CENPI EFNB1 ERCC2 SPDEF PRPF6 DNAJB14 KCTD1 POLL SLC13A2 SAV1 ZNF510 ANKRA2 VTA1 CER1 CAPN1 KDM5D PLA2G5 SLC35B3 KIN RNMT DSCAM PCGF3 GTF2I LIN9 EZH2 MSL1 TFE3 MVK ECD KDM2B RNF126 ADRA2B SLC35B2 NOS3 SLC29A2 PRL ZNF260 SETD7 DNAAF6 RASSF2 SOX4 GPR17 YTHDC1 ADGB SLC22A7 PTN MAL2 CYB561 RAB11FIP1 PM20D2 MTF1 IVD PPP2R1A DYRK2 MAP4K1 DTX4 CTDSPL2 EIF5B MAN1A2 RASSF9 UACA SUSD6 MYORG FKTN ZNF331 SPAST LRRTM1 LCMT2 AP1M2 HEYL LRRC37A2 YWHAQ CREBZF DDAH1 SCAMP4 DDX27 ERCC6 ZNF624 SRCAP KMT2A ZDHHC23 SLAMF8 OR2S2 CLDN14 FLRT1 RUNX2 NTRK3 SLC39A5 JAK3 BHLHE40 RPP30 ENTPD8 PDS5B SUZ12 IPO4 SLC20A1 TIMM10 SLC22A6 PPCS MCU ELAVL1 NIPBL ADK ZC3H12A SMG1 SCN4A BOD1L1 ZNF444 FOXN1 NCKIPSD ZNF701 STH EHMT1 TMEM145 CBX4 IMPACT GLT8D2 CNBD2 ANGPT4 PUS7 TP73 DOK7 TOLLIP ZNF683 SEMA6B ADM2 ARL4D DMRT2 NUP188 SERPINE1 FUBP1 RHEB BPIFA1 CAPN2 GABRR2 EGFR PAPPA RAB3C PCSK9 RALGDS MNX1 GFRA1 PGLS GLTPD2 SLC44A2 NAE1 CIDEC ASPNAT FNTB TRIP4 ETV6 TTC27 TTC31 BICRAL NIF3L1 MSMB E2F7 LIAS GRAMD1C LARP1 TCOF1 UNC13C KBTBD7 EHF ZNF558 NFKBIB POFUT2 MSL2 ECT2 PTCD3 PNN CD40LG IRF4 ARMCX1 BRF1 MTOR TMEM106A ZNF488 PARD3B BFSP2 CNIH4 SH3BP1 CRYM IFNL2 NR1H2 NR2F6 RNF125 EXOSC8 GTPBP3 NAAA LYPD4 LARP4B NRL MUC3B FUT6 PDE10A CHSY1 LHB DUSP21 DCAF16 STAG2 SCYL3 POLA1 RNF34 PROX1 MED1 CARMIL3 ZNF20 ZBTB40 GUSB TMSB10 PPP1R26 CPA2 TDRD6 NCOA3 TSPAN10 SACK1A MATR3 NPPB LCOR MED17 NFIL3 ZNF771 CDKL5 AASDH ISG20L2 GNGT1 HARS2 ZSWIM6 NAA40 MTERF1 HS2ST1 SSX3 NUTM1 MYH14 ATAD2B PAK5 DNASE1 ADGRA3 GTPBP2 IKBKE FOXC2 DCTD DNTTIP1 TIPARP FHOD1 COPG2 DAPK2 NFKBIL1 ANKS1A EIF4G1 DNAJC3 EPN1 RAB11FIP2 TMEM170A OLIG2 ZNF140 C6orf15 HYDIN SERPINA1 CAMK4 SOCS3 DRD5 SLC35D3 ADAMTSL1 HES2 KANSL2 ZFP1 SCNN1A ZNF514 IL36A TSFM HOXC8 DOCK11 RPL36 ZNF627 HMGCS2 IFT81 CRNKL1 ZNF652 PNPT1 CTSE GPR135 PARM1 SLC6A1 LCMT1 ZNF10 VCPKMT SKIC3 HCLS1 RNASE13 CBR4 SEC16B CALCOCO2 SATB1 DEFB132 SIPA1L3 TMPRSS2 RFC3 TBP LGR6 RPRD2 KIF2C BCL2L14 GNAS SLC8A3 IL2RG NCBP1 PLA2G6 OR6K2 SCHIP1 MMGT1 SGTA GMEB1 CIZ1 KLHDC10 ZKSCAN4 CEP97 IFITM2 PMFBP1 ZBTB14 S1PR4 MAU2 RBM12B GPATCH11 IRAG2 PRODH2 LIPJ NPVF DMTN PLIN3 CREB1 SAP30L NHLRC2 PSG7 FUCA1 KIF1B GNL1 GARIN3 RBM45 PCNP NOP56 CYP2E1 CDC45 DLG2 ARL5B MKNK2 ZNF30 FAM222B ADRM1 CCM2L C6orf163 MAP3K7CL SERF2 GPATCH8 CHRM4 JADE1 ARSL PRKD3 PGLYRP3 JUND CLEC1B ZC3H6 NAA50 DLX2 GIPC1 MAGEC2 RINT1 SAP30BP HNRNPH3 CDC20 VEGFB PIBF1 KDELR1 MICALL2 UNC5A TRAPPC14 TAF5 ZNF501 CCL16 CLRN3 USF2 YES1 SERP2 GNG2 GJA4 ANKFY1 TNFSF14 VRK1 MCM3AP AKAP8 ANTXR2 DLEC1 ATOSB FIGLA CSNK1E MTCL1 AGO1 GHRHR S100PBP KDM5C CACNA1F COL5A1 KAT6A MTMR4 ATXN7L1 NTN1 TNFRSF10A EML4 NDEL1 XPO5 PACC1 RS1 RCBTB1 IRF2BP2 TPK1 UPK1A BTAF1 RNF24 TRIM15 NAA11 HRC LGALSL CDC37 GABRA2 BLOC1S1 PCOLCE MAGEE1 TUBB3 UBE4B GPHB5 PNISR OR4D2 NPBWR1 SCRN3 GRIN2D PEX10 PTGER3 IVL ACE2 DEPDC1B ZNF649 PLAU SVOP CRYBB3 SCML2 RABGAP1L PLA2G12A GPR50 KLK11 PAEP MAGEA12 RGL3 AMMECR1L BMPR2 ZFR ZSWIM5 NCF4 SLC5A6 TMCO4 ENO3 C10orf62 TCL1A KCNB2 TMC1 SMNDC1 CXCR3 ADPRS ZNF462 DGKQ MTF2 RGS7 ABAT LRTOMT THAP9 KCNJ5 USP33 SLA CALCOCO1 ARHGAP27 NOD1 TCAP ZNF222 GYPA DOK3 TERF2 DISC1 BCL11A CD7 ATXN2 MT1G CALCR CTDSPL POFUT1 NRP1 NKX3-2 BMI1 TFEC REPIN1 GJA8 TSHB MRPL10 ASCL1 XPNPEP2 GPER1 PKN2 ATP2A2 TP53I13 SUSD1 STXBP3 APLP2 AVPR2 ZNF546 IDE ANKRD2 LIMD2 FARP2 DYNC2I1 DTNA ADAP1 HEATR6 ZNF155 ETAA1 PGLYRP2 CBARP GLRA1 ADAMTS13

Column: 41419_2023_5788_MOESM3_ESM.txt--Unnamed_108
Caption: on five independent GBM expression datasets for all the human TFs [33] (Supplementary Table **S2**)  Supplementary Table S2
Genes (892): SPATA3 TAP2 MKS1 EVPL PSG11 ZNF75D PDIA6 LRRC3B ZNF197 ANKRD27 SLC2A4RG SRARP ZFP69B STRIP1 CDON FAM120C EPHB6 SIGLEC12 KDELR3 CABP2 METTL27 NRBP2 ZNF567 PLA2G2F GAB1 NARS1 GTF2H1 KIF16B TRIM3 ZNF708 USE1 TPO CRCP HNF4A ZFP69 CXCR3 SELENOV GPR25 RPS6KA6 GANAB PSKH2 SIPA1L1 NEUROD4 PTRH2 PHACTR3 SLC6A6 MAGEC3 TSEN34 CDK11A RSPRY1 DTYMK EMP3 CLEC10A ZNF627 OR1A1 SPMAP2 GATD1 NFYC RSF1 CSTL1 ABI2 CELA2A BANP KLHL20 CLC PLXNB2 KCNH4 ZNF263 TBC1D30 SH2D4A FICD LZTR1 ANKRD10 ZNF444 PYCR2 MAPT KIAA0319L KCNA2 CD164 IL10 HSPBAP1 RPUSD2 MKLN1 HTN3 ZNF875 SERINC2 CLK4 EDC4 ATR BCO1 UBC CREB5 ANO8 PRDM11 SEC62 TMOD2 CCL1 FXYD5 SACK1F TUBG1 SETD5 NFAT5 SOX3 CYBRD1 PAN3 C1RL RUFY3 SACM1L NCR2 FBRS SSTR4 CD58 FANCE SAMD13 PSG9 ABO GJA8 PCOLCE DMPK CHEK2 NFIB FLNA MRM3 SGO2 UBXN7 GARIN4 FOXJ3 ARHGAP23 PIAS4 TCOF1 ZNF519 CNNM3 SCML1 CXCR6 SEC14L3 PCDH11X FOXH1 MAP3K3 PCF11 ARTN NRG1 ATF6B AGRN PLCL1 CCDC22 STATH ADGRG4 EPC1 GINS3 MKNK2 STS DEK CRTC1 LRRC17 EFCC1 NPEPL1 THRA TARDBP LYRM7 ZZEF1 CPA4 KIF2C TMEM273 TMEM39B PSMD12 ARHGEF16 DNASE1L2 ZNF664 ZNF510 ARF6 NUTM1 DOK5 DNAJC8 VPS52 ATXN2L AGO1 ITGB2 JAK3 PTPRS ZSCAN18 IHH CTSO TNFSF10 TECR SPRR1A LARP4B TOPBP1 ANKZF1 LAPTM5 IKBKG LANCL1 PFKL LAMTOR2 ACVR1B TNPO1 NRAP PLAAT4 TBC1D25 CMTM5 GSC2 ZYG11B ZNF547 MT1M NRL SPEF2 C6orf52 ZNF354A MSL1 AKAP8L STK38L GALR3 DNMT3B SETD4 VRTN ANKRD22 KIF3A MBOAT1 VMP1 DRC11 MED26 CSNK1G2 MPPED1 ANKS1A MRTFA TLX1 TET3 AFF4 ENPP3 ZSCAN9 TRIM31 LCLAT1 F11 NTF3 HARS2 KMT2A MEGF8 CACNG5 TIA1 SERPINA7 MTHFR DNAJC12 MAP1B CDHR5 GNRH2 CBX7 ADNP YPEL1 HS6ST3 NFXL1 DOK2 ZDHHC18 EWSR1 TAS1R3 EML5 SPPL2C SENP5 NTSR1 ZCCHC18 MAP1LC3C SPPL2B ZC3H4 IL12RB2 UBE2E2 VAX2 ZNF608 EIF2AK2 CEP162 BAIAP2 NAT14 PLAU VPS53 NFX1 SERPINA11 ANGPTL3 PPIL2 FABP7 EML4 GPR20 SNX20 SH3GL3 STAG2 CCL25 DDX42 DNMT3A TRPA1 PGLYRP4 CDC42EP4 FRS2 ERN2 EMILIN1 KLK10 ASB8 GEMIN7 EHD4 MED31 NFIC DNAJB6 CDK15 TRAM2 PPP1R17 EFEMP1 WFIKKN1 BAZ1B CD52 CARD14 PYGO1 U2AF2 MAGEA4 SIRPB2 RAB3D FUT5 SLITRK2 ZNF772 HLTF GALNT14 CEP20 SIN3A DNAJB9 DKK4 TMPRSS6 PRKD3 RRN3 TEAD2 TP53TG5 FUT2 STARD10 BLMH EQTN RPL35A BRD3 G6PD GPA33 ELAC1 HDAC2 CLEC2D KRIT1 KCNE1 AIG1 RECK POFUT2 ARMC6 ZFHX2 CST2 ARPC1B SFXN3 ENO2 NXPH2 KDM3A WRN RNF13 FLRT3 NPHS2 CASP10 TRIP4 LPIN1 ZNF513 P4HA2 DPYSL4 HASPIN PMS1 MEX3A SMG6 SLC22A1 HMG20A CLN3 TOM1 SKA2 CHRNA4 MAST2 GBP1 LKAAEAR1 ATP6V1G2 MECOM RAD9B ANP32A SLC6A13 PTGDR2 INF2 EIF2A TTC16 ST3GAL6 MISP NSUN3 PBX2 CRY1 CILK1 GPR157 TSGA13 CDH1 GYPB IZUMO4 TTC28 RPRD2 RNFT2 ATF1 FCGRT SACS ARL5B MFNG MGA HIVEP2 ZC3H15 ADRA1B B3GNT6 PRPF4 NME4 PBX3 MZF1 KATNBL1 BSG ISL2 ZNF232 UGGT1 IMPG2 SLC4A4 SPIN1 PPP1R26 TUT4 KSR1 AFF3 H2AX DKKL1 ETNK1 TENT2 CUL4B FXYD2 PLAG1 SZRD1 SAMD4B KIAA1614 PITPNM3 TOP2B RFX7 KHNYN SPSB3 HIP1 IVD CSH1 CFAP206 H1-3 PYGL SLC26A6 CYP1A2 PPP5C CA6 RUNX3 TRABD NAA16 CRTAM CEP70 ZNF823 SPATA2 PURG NCOA1 EIF3B TPSG1 HDGFL3 CYP4F2 FGF6 YIPF3 CROT ARF4 PPP4R2 CD99 SUN2 NXT1 DPH7 SASS6 SMAD1 CEBPB FUT6 CCDC93 FTL BORA DOCK7 CRYGA MIEF1 AVPR1B PLCG2 ZNF816 CLPTM1 HNRNPM CACNA1H GNL2 SENP6 TRAPPC6B COL6A3 GLI1 PM20D2 FAM120B DONSON CHERP DYNLRB1 OMP SHARPIN PRKACG GUCA2A HACD4 DLK2 CD4 EFNA3 ZDHHC22 E2F2 MMACHC ZNF559 ALDH3B2 NPBWR2 LRP4 ZNF235 DLL3 HCAR2 IGF2BP3 ANKRD2 GP1BA ETV2 POU3F3 DHRS12 CYP26A1 GLT1D1 ZBTB43 METTL25B DNAAF5 APBB2 APEX1 TBPL1 UBALD1 LUC7L RTN3 TEAD4 TMEFF1 PCDHB9 RPN2 CAMTA1 FAT2 CDHR2 FLRT1 PAPSS1 USP2 HEYL ASIC5 YAF2 UCN2 OR11A1 PDE7A HMGB3 DSCAML1 PCK2 C20orf144 ABAT TMCO1 CEACAM7 SH3GLB1 SGPL1 RELB NSUN7 TADA1 APOA5 CALCA EIF4G1 F2 ANXA4 VCF2 BAG4 BRPF1 MPZL1 OR6N1 PRPH2 SLK KYAT1 MACF1 SP1 AKAP8 MAGEH1 ALAS1 TCAP EPN1 ZKSCAN1 ILF3 CSN2 CDC42BPB AXIN1 LMO7 PILRB ZNF207 AZU1 KCTD15 TMEM248 MACROH2A2 CUL5 MOV10 NLGN1 C11orf71 KANK3 ING2 TMC8 GPS2 MYO1E LNP1 PCNA COPE CDV3 PLEKHG1 GARIN1A SSX2IP JPH4 ELFN2 ZMYM4 SPRED2 TCAIM RAPGEF4 PGBD2 TNFAIP8 ZNF233 FOXO3 PLEKHB1 AQP6 CSRP1 MYOF HSPB9 ASB16 CLGN LIM2 ZNF583 HSD17B6 CTIF CSK MAT1A RFC4 PTCD3 GLIPR1 SCAMP4 SOS2 RAC2 INTS8 GPR4 ZNF569 SMCHD1 ZNF500 TIMM8B RPRM ODF2 KDM4A ZSCAN32 U2SURP EPX PIWIL1 RGS7 HPF1 UBE2Q1 CSTF2 RFC1 PGBD1 CALR FBXW8 EXOSC7 TIMM17B PHF3 GALM ZNF789 RNGTT ANXA11 CYP27B1 VIRMA LDAF1 UBTF NUP98 ATP5PD CYP11B2 ANO9 RER1 SALL1 PTGIR BIK PVR PACRG STAT5B ZNF799 IGFBP2 SEC63 ENSA ADGRB3 PACC1 TMEM9 PML POMT2 CEACAM1 LARP4 ALDH1L2 NUDCD2 SLCO5A1 GNL3L CCR3 DAPK3 FAM234A PPP4R3B TRIM11 PMS2 ZNF548 MOSPD2 CLDN7 KCNA1 DTWD1 NAT9 ZBTB2 TSNARE1 EMP1 INA SPIRE2 FGF21 MARS2 SPNS1 ANKRD9 LIG1 PDE4A AVP RAB35 CTDSPL SBF1 DAG1 TFF2 IL24 SEC61G DNALI1 NF2 MYCN ZNF85 EBF3 TNKS ANKRD49 PKD2L1 ASXL1 DOT1L SPG11 COL6A2 DCUN1D3 TRIM29 FAM47C JPT1 PTPRE ING3 PMM2 OR2B2 NPPB POP1 PITRM1 ZNF652 SRF ITGAV DPY19L1 GAPT PREP STARD8 ZNF419 ATF5 P2RX1 GYPA GLYAT RAB42 CLCF1 SPDEF B4GALNT2 TSSK3 ARID4A LRSAM1 FLT3LG ERP27 TMEM51 ECT2 ANP32B ORC1 CACNA1A PHKB SCRIB PDAP1 NPAS3 YEATS2 SCN3B CD2BP2 GPR75 GNB3 HSPB6 VIL1 ACSM3 OSBPL3 MTREX SYTL4 ZCCHC14 MS4A12 USH1G CCL11 ZBTB21 HDC NGLY1 IL1RAPL2 ZNF629 RAMP1 BAZ2A MGST2 ZNF93 C9orf40 CNGA1 BCL2 STK35 FUS ZNF575 COQ7 DHRS7C MAGEC2 RUNDC3B AKT3 ZC3H18 RREB1 TBR1 SLC44A2 GPX5 MTERF4 HAUS8 ZNF133 TCERG1 GUCA1B SSTR3 TNFRSF10C KLK13 YJU2 ZNF551 WDR19 DNAI1 CHUK ABCA13 S1PR1 HUNK ZMIZ1 FERMT2 ZIK1 SLC51A PPP6R3 ZBTB48 SGK3 WDHD1 KRTAP5-9 NT5C2 HADHB GABRA4 HMGN1 HEPACAM PCTP CDAN1 TMEM41B CCDC124 AGRP C1orf122 RPL14 MED13L GHRH HMX1 BBS10 DIS3L2 NOP58 RCAN1 MTF2 CKM LSM5 SOX21 ZNF565 CIAO3 PON1 UMPS AHR FOXB1 COL11A2 TEKT2 ABI3BP CBLC ZNF280D EI24 RNF6 TGM6 TCF7 PRKD1 GCM1 PRKDC CHAC1 GIMAP7 MMD2 NUF2 ZBTB39 KLK5 SLC75A1 HSP90AA1 ANO6 RAPGEF6 GPR137C

Column: 41419_2023_5788_MOESM3_ESM.txt--Unnamed_109
Caption: on five independent GBM expression datasets for all the human TFs [33] (Supplementary Table **S2**)  Supplementary Table S2
Genes (885): CELA3A H1-7 SMC1A PIGR ATXN2 FLNC ZNF558 RARA MRGBP CACNB1 ERCC3 CHRM5 KEAP1 MED13 SAR1B HK3 ZSCAN26 AQP6 RMND1 SSH1 IRF2 DOCK4 PELO CLDN17 PCDHGA11 OSGEPL1 ATG14 PHF3 DNAJC3 MYL1 RICTOR SFSWAP JUP SRRT CASD1 TACC3 KLK2 HBP1 MYL2 SOX12 PHB2 STBD1 DNAI1 CCR1 ADSS1 PHF21B ITPR2 CD40 HNRNPU MTDH RUNDC3A FGF6 PRMT2IP TOM1 GMEB2 GRB14 APOA1 DENND5B UTP23 ILF3 NNMT FCER2 S1PR2 NOL4 CCDC134 ZNF510 ANKFY1 B3GALT1 HOXD1 ROBO2 SEC61G SPACA1 TEX13B RANBP2 C6orf47 ERF ZFHX4 B3GNT7 DMTN RFX7 JPH2 GAL3ST3 ZCCHC14 IL13RA1 ZNF383 KLHL40 CHCHD3 C20orf204 NUMA1 MAN2A2 ZNF248 HSF4 GIGYF1 H3C11 GABRA5 GLYAT DOCK3 RBPJ SUZ12 CDC45 VCF1 CCN6 NASP ZFYVE28 LAD1 ZNF610 DHDH PDCD7 PRDM10 TMEM45A SAMD14 ZNF565 MNT HSBP1 KIF2C SIX3 BEST2 SHOC2 ADAMTS4 EIF2AK1 RBBP9 KDELR3 TMEM98 LRATD1 AHCTF1 PPP1R3D INTS6 ABHD17C DNMT1 PAX4 ZNF232 TTLL9 UTP6 ATP4A CCDC87 PRLR ZNF507 ZNF559 ZSCAN16 SOX4 SMOX DXO UBOX5 CARMIL3 PRKCQ IFI30 FSTL4 KLK10 TNNI3 CREB1 FOXC2 USF2 SERPINB5 CACNG8 COPA BNC2 FXYD2 SLC8A1 TSR3 GTF3C2 MRM2 HEXA PAK4 DAZL ZNF275 ZCCHC8 ACTA1 PTGDR2 DCUN1D2 SOX8 SPPL2B PAEP ZNF358 TANC2 B3GALT2 PLPP3 DRC12 NIPBL PPHLN1 CAPN15 RBM15 CCDC146 ZNF385A XPO7 RPL8 CDA PHGDH ZNF567 DVL2 SRGAP3 MED17 ATP2C1 CLDN15 FAM20A STATH ZNF114 HEYL METTL2A POU3F1 UBIAD1 SF1 CYB561 TNFRSF13B TCEAL1 CEACAM1 MEOX2 DDX59 SMC4 LIMCH1 RAD52 TSPAN10 VPS52 PPDPF WDR3 POU4F2 COL6A2 COG7 UTS2R SCRG1 GFRA4 PAQR5 FKBP11 TLX2 FAM171A2 PHF21A IFT140 SMARCA4 LARGE2 LPAR4 GNL2 VEZF1 ARK2N ASF1A SSX5 STK36 CCL16 HGD TRIM31 NR1H2 SAMD9 RSBN1 SPTBN4 MAN2C1 MTERF3 OSBP2 ZNF23 CEACAM19 GOLGA2 DHX36 RPP30 TMCO1 PCGF3 HOMER3 IL7R STARD3 NPL TBX19 NR1D2 NID2 IRF4 PTPN21 ADGRL3 BHLHE41 ANKRD17 SLC26A8 RNF215 SETD5 APOA4 TBKBP1 CHRNB2 CCDC85A ZNF821 NBEAL2 MYOZ3 NCAPH2 GARIN5A AURKB SMAD2 SOWAHC NSD3 SCRIB DPH5 RIPOR1 CEBPG TIAL1 XIAP ZNF84 TAF1C COL2A1 ZNF177 FLT3LG OPRL1 PDXDC1 SPDEF ZBTB35 TIPRL OLFML2B EDNRB FAHD1 LRP6 EPOR GFER TMT1B ZNF20 GNAT2 ZNF189 PTH2R PRMT3 STK25 BAP1 CHIA TOMM34 KIF4A SLC29A4 KSR1 CRIPT NACC1 NPHP3 PELP1 ZNF600 ZNF146 CNOT3 DNM2 SRSF12 TRIM38 ZNF521 LHCGR ADPRM SNRNP25 TNFRSF10C KCNV1 MCCC1 CTNND2 METTL21A POGLUT2 EZH2 CHD8 CFDP1 ATP9A ATP6V0B TNFRSF1B HYAL2 USP49 SFXN2 SMC5 COL1A1 TGIF1 SFTPB LY6G5C WASF1 AGPAT5 AADAC HAS1 CORO1B KLK11 BTG2 EDIL3 KLRD1 OSTC SLC71A2 ZNF773 ESR1 ARHGAP19 CNN1 F3 BLTP1 OR7D4 RPL22L1 COL5A3 VGLL1 TSKU GALNT5 MSL1 GHSR GSTA4 ZMIZ1 CS SCAMP4 TRPM1 GABBR2 COL19A1 PRKCD NFKB1 TCAF1 FAM9B ZBTB33 METTL16 ZFYVE26 CCT5 CCNA1 APLP2 IGFBP5 TM9SF3 EMX1 IFIT1 SIX2 RXRA PYM1 GALR3 UNC5B ZNF776 MMP19 PFKL RAB13 EPM2AIP1 FAM32A CYP2B6 MASP2 IL36A CHCT1 MYO1B PCP2 F2RL1 TMEM219 RYBP IBTK TDP2 ST8SIA1 CISH ARHGAP15 GATA1 ZDHHC19 GAK IRF3 NCR2 FGF19 CRB2 CMAS NR2F1 DPEP3 ZNF532 FN1 CNPY4 NCKAP5 ALDH3A1 TSG101 DCP1A TMUB1 WIPF2 SLC36A1 ZNF804A CHAF1B ZNF570 COL9A1 PDCD2L MSS51 APBA1 DBT PAM PPCS ZC3H3 RAB30 DIO3 SENP6 EGFR CALCB PLAAT1 KMT5C ALDH1A1 MFN1 SCAP HES2 CELA2B SPOCD1 KATNBL1 CACNA2D2 SERPINB7 PIKFYVE PALS1 OR1D2 GZMM TNFAIP8 CAMK2G CDCA7 ACAD8 COPS4 KDELR2 HOXC12 OPA3 PHOX2B TANC1 CYP4F2 KIAA0753 ALDOB TAF1A PLA2G15 CSF2 KCNK2 NFYA CENPK IL1RAP RUFY1 MEX3D WASF2 RAB11FIP1 ZNF257 FNBP4 DNAJC18 NDST4 KCNK3 NSG2 PRSS12 SASS6 TMF1 OAZ2 ACP4 ZNF264 FDXR CRX PABPC1 PLPBP DTD1 HNRNPK CDK14 ID4 SEC24B TRIM32 FUT3 PTPN9 TP53AIP1 SRSF9 GALM ZNF468 AGO3 RCOR2 TRIM33 HPD BEND3 SLURP1 GP2 TRO TRMT44 C1S BUD13 ZNF70 SMPD1 PCK2 ITGB6 PSG5 TAOK2 MAN1A1 IDE TMEM190 FGA EIF3M HKDC1 TOMM20 APOL1 FAM76B NUP98 PRR3 HDX ZNF148 ATP8B3 MEX3C CC2D1A MAPKAPK2 RALGPS1 ENTPD6 ZNF547 RACK1 H2AX PUM3 PPP1R21 LRRC31 TMEM145 PRKN RNF138 CAVIN1 ETV6 KBTBD6 LIMK1 NMNAT1 BCLAF1 CACNA1B CHD9 TVP23B HCFC1 PCGF2 WBP2 ZNF418 ZKSCAN7 SV2A CXCR5 PCDH19 BCL11A DUX1 CYB561A3 HAUS5 CLK3 IGFALS MSRB2 MEIS3 MAGEC3 ART5 PATZ1 PKHD1 XRCC5 CCDC69 IGF2BP3 SPACA3 DKKL1 FAM171B NLGN1 TINCR MAP3K2 ZNF99 LSM14A ZNF627 TSLIG1 GNS ZNF562 SH3BP1 MAP4K1 PHKB KCNA10 KANK1 OR2G2 CYP2A6 MAGEA10 DENND4A CD300LB EXOSC8 CFH RFK PLAAT2 PRSS33 C19orf44 C3orf70 CSRNP2 SIGLEC1 COPB2 TOE1 RWDD3 LRFN4 DMAC2L TNRC6C LMAN1L SLC22A8 ADGRF5 GLP2R LY75 PHF20L1 HLX TECPR2 INHBC SLC25A29 ARL3 STXBP1 KLK13 C8A CD63 NUP42 TANGO2 C2orf81 ZBTB7A HYDIN MDGA2 CASP10 FGFR2 OR11L1 SIRT1 ZNF280C DDX4 PAK1IP1 TSSK3 NOS1AP TRIM8 THUMPD2 BTBD2 PSG4 CASC3 KAT7 HOXB4 RAB6A PPP1R14D CDK9 ARAP1 RING1 UTY TMEM222 FBXO17 SARS2 H1-5 CTSB NFIB DUT DLX4 SMPD3 IGSF5 HEY2 CYP7B1 IL24 MMP15 ZNF197 DPM1 ZMIZ2 MACIR RAF1 PTCD3 ZSCAN12 GJB1 TRMT61A NSMAF NPEPL1 SNAPC2 KCNE1 HYCC2 MYNN FETUB MAGEB2 YPEL4 SLC25A43 ADAM15 VMA12 SH3TC2 STMN2 COX6A2 SMAP1 CPLX3 ANKLE2 NR3C1 ZNF428 ADAMTSL5 GAST PHIP CIRBP SLC2A4RG ACAN FUT6 TFDP1 NLRP3 UBR4 GDPD1 CEBPE TAOK1 CD4 ZBTB9 CCDC9 YBX1 SYNPR TCF7L1 NME4 AMH PKNOX1 RFX5 SRSF11 ARID1A HLF RPS6KA5 RASEF LNX2 MDM2 LCE1A TAFA4 RSPH4A DYRK1B PRRC2B POF1B ATG5 KCNJ12 SORBS1 ATP6V0C CAMK4 OGFOD3 CCDC22 YTHDF3 METTL3 RAD1 DSCAML1 GIMAP1 UBE2N FAM216A FHIP2A JAKMIP2 NEDD1 RNF208 TASP1 ZNF100 ING1 LTB SF3B2 DEXI MEGF6 CXorf38 ZNF566 PHOSPHO1 RPL14 GRAP2 CAPNS1 H1-4 KLF2 ZNF239 NEK6 SOCS5 MMP14 TUBB4B SRGAP2 ZNF444 ZNF681 CAPN11 ENO1 LCE3D HLA-E SYCP2 PGF ZNF639 MINK1 CDCA8 ZDHHC23 ARVCF HR PACRGL KRT5 FBXL6 OXT CYTH4 CERS6 B3GALT5 NOP53 NRF1 GOLIM4 PTPRR RHOT1 PGK1 CBLC PPWD1 CLPX KLKB1 CBY2 CDC34 MOGS LY6G6D RNF149 JAG1 RABGAP1 ANO8 P2RX6 FIG4 ARHGEF18 LRRC14 IMMP2L PGLYRP1 SLC25A22 HMBS ZNF766 BCLAF3 SPRR1A COX6B2 OR10H3 H4C7 ABCA1 CORO1A MAGEF1 INSM2 CACNA1I CSTF3 SLC35F5 SERPINE1 TP73 COX15 GFI1 SLC28A1 SUMO1 CEP43 RWDD2A STIM2 CDSN AURKA POLR3A DCP2 SLCO1A2 KIZ MIS12 DNAJC2 CACNA1H BACE2 AKAP12 SLC22A11 TSPAN3 DCTD NDUFS6 LRRC45 NR2C2 SERPINB3

Column: 41419_2023_5788_MOESM3_ESM.txt--Unnamed_110
Caption: on five independent GBM expression datasets for all the human TFs [33] (Supplementary Table **S2**)  Supplementary Table S2
Genes (874): CNGA1 MYEOV ZFP28 COQ2 FLYWCH2 CARD10 ZNF404 REV1 TUBGCP3 FKBP7 ATP2A1 TTK RASSF1 PCOLCE OR10H2 TOR1AIP1 BUB3 PCDHB14 H4C13 TARDBP DUSP6 ARF1 EEF2 OR2H2 TRNAU1AP FCGR3B METTL3 SPNS3 C19orf18 PUM2 ZNF683 GOSR1 ZNF462 NOL4L B4GALNT3 NFATC3 MYO5C TMEM205 PLIN1 PDK4 INS GRIN2C HOXD13 ZFP42 MEF2B KCNA2 CDHR2 BPIFA1 FGF19 CAV3 IFRD1 ALCAM KHNYN MCPH1 BCL3 SATB1 ZNHIT6 GNPTAB STX8 TNFRSF13B SCML2 PLP2 SLAMF8 MAP2 SRSF11 CREB5 HHIPL2 PODXL2 ZDHHC12 PDCD2L HPS6 DSTYK PXMP4 CNST ARHGEF18 GPR50 ZNF207 APOL2 DHX40 KIR2DS4 GH2 EMP1 CA6 ZBTB18 NUDT1 ZNF57 RPL11 KCNQ2 HIC2 GRK4 MIXL1 COPB1 CEACAM21 KANK3 YIPF2 AVPR2 GINS2 ZFHX4 SELENOK UCP2 SNRPD2 LTB4R2 MYO5A TOB1 MIB2 ZSWIM8 AGO1 NALCN PROX1 DAP CCDC40 PDCD1 ATM GPX8 TTBK2 CRYGA ZNF93 NTAN1 CDO1 TPSAB1 SYTL2 CACNG3 KLRG1 CIT SPATA31H1 FTL MAP7D2 PRUNE2 KLK13 PCGF2 USPL1 BNC2 RNF115 KCNN2 KLK2 KDR EMX2 MTHFD2L ZNF529 MAPK1IP1L GRAP PFN2 ZNF540 IGSF3 TP63 CDK11A ADGRB3 UBE2D1 TCEA2 KIAA1549 PRKG1 PHF3 KCTD6 WDR97 TMEM184A ZNF500 ZNF639 SOX11 PLD1 KCNH8 VAT1 P4HA1 BEST2 DYNLRB1 EIF1AX SMC5 POT1 NAA16 DISP2 DLX5 ZZEF1 SH3GLB2 DRD5 HMBS DENND2D NXPE1 GRB7 PRODH2 AGFG1 P2RX4 HDAC6 CRISP3 YAE1 SAXO6 MED17 HSD3B2 CCDC9 GORASP1 VGLL4 ABCB7 COX5A BHLHE23 HPX KCNIP2 PVR FASTKD5 FGFR1OP2 AIDA GJA10 DDX52 TAF9B PRRG1 BTAF1 PRSS16 H1-7 UPF3A MAP3K7 FABP6 ARHGAP12 KCNA10 ZC3HC1 CCDC124 ZNF134 ALDH3B2 SLC28A1 ASNSD1 SFN CCR3 DNA2 BRD8 SACK1G CCNP LRRC73 P2RY2 PLOD1 GGNBP2 MLLT10 SHH TRMT2A TOX3 DEDD2 SUB1 EPHA10 GPN3 AFF3 OR52A1 DAXX PUM3 PHLPP1 ZNF649 TP73 POM121L2 POLR3C SLC22A11 FABP2 PHF2 TRAK1 MYBPC2 STON1 RSPRY1 ZNF776 TMEM167B TBKBP1 GOLGA3 RAB11FIP2 SERTAD2 HAUS6 MIA2 SLC41A3 NOP56 TFAP2B PASD1 WSB1 PAF1 ITGA2B FSTL1 ETV2 ZNF264 CALML5 ZNF320 EGLN2 IFT52 SLC25A28 FAM178B NFIX HLA-B ZNF585A MPHOSPH6 TRIM23 MAP2K2 ZSCAN32 PNPLA2 GNG12 NEIL1 ZKSCAN5 PPDPF DKK2 GJA1 SPPL2C PSMB2 FASTK BCO1 SLC22A13 COQ10A SUPT5H PHF11 CEBPZ SERPINE1 RHPN1 OGFR AMMECR1L UGDH SOCS4 ZNF140 SAMD10 SQSTM1 ZPBP2 ENTPD2 IL25 ANO8 ANKRD37 DET1 CALD1 TSC22D4 THYN1 OLIG2 TADA2B OR2J3 CLCN4 MSL1 GSDME ALYREF ESRRA ULK1 TNC CSGALNACT2 LHB BPTF KLHL36 STAT2 NIBAN1 KIF15 ZNF44 ADAD2 GSTO2 STAT1 PRDM11 UBE4B ZNF488 ZNF592 CALCR USP9X MORN1 NT5C2 CYP2A13 TIPRL SERPINA1 PRAMEF12 SIGLEC7 ZC3H14 OR13A1 FOSL2 DENND4A BYSL WNK1 CYP2A6 DDX3Y ERBB2 FUCA2 TULP1 PRKD1 TIAM2 CDC5L HRK NOVA2 NEUROD4 EIF5B KCND3 IL13RA1 GALNT13 TRIM46 SMARCB1 ALDH4A1 SYNE4 RABGAP1L PRDM15 CARD14 CDC45 DDX46 ADGRA3 SERPINB5 EEF1AKMT2 ALDH7A1 ZNF470 RBMX KRABD2 CNGB3 NR6A1 ZNF569 DDB1 OR51L1 MIPOL1 STK40 WDCP PRSS23 ACBD5 LRRC1 ADGRB2 TMEM161B THAP2 GPR135 CDK2 TNXB IVL WBP4 ESF1 NUP42 CHRND NUMA1 EVX1 CFAP68 KAT6A RO60 EDNRA PAX9 SARS2 LRFN3 TMEM259 ASGR2 SMARCD3 ADRB1 ADRA1D ARSK MMRN1 FOXF2 CPSF4 EPM2A RPL15 CNN1 FGF11 LYRM7 BID XRN1 ZNF496 ARNT2 BTBD7 KIAA0930 CHST6 KRT15 FTCD ZBTB35 MSX2 GPATCH2 RWDD3 KRT222 PER1 EP400 CRHR2 PRC1 HEATR6 PRRC2C HPS1 INHBA H4C2 CHAT ATP5MC1 CCDC85B KLF9 SLC30A1 EP300 BACE2 GPT CLDN14 RBM48 KRT6B COL1A2 CMTR2 RNGTT REL PPWD1 SYCN PIANP RLIG1 PCDHGA3 S100A11 NOD2 ZCCHC8 SHARPIN DIO3 MTPAP RNLS SEC24B ZNF248 ASXL1 JOSD2 EIF2AK1 CELSR2 LRRC57 MSANTD2 EPHB4 SYN1 MCTP2 KMO IL3 UBR3 NFXL1 P2RY11 ING1 PLEKHF2 GALNT5 SSBP3 TPSG1 KCNJ14 CEL STK36 LTO1 CCDC59 BMPR1A UBN2 KDM5D PRICKLE3 BHMT ZNF71 INPP4A DRD2 SUGCT ALG2 KAT5 METTL4 ZSCAN31 TNRC6A CCDC177 ARID4B ZNF610 CCL22 URB2 ZNF157 HLA-E NUP133 ZSCAN9 GMPR FBXO11 SPATS2 RAI2 LCN1 ZSCAN2 BTF3 RER1 LPAR4 TANK TNP1 ZNF821 QTMAN FBXO46 BCDIN3D NFYA KIF1B AVPR1B KHDC4 P2RY1 ERF SOX2 NFAT5 CHRM4 RRN3 ZNF45 TTC9C FAM241B MAL2 GNA15 TP53TG5 UTS2R C12orf43 HNRNPH3 PPP1R36 DAZL MYH9 INTS11 RAB33A FUT7 MAP6 PIK3R4 DND1 TRAF3 SDF4 KIF5B ZDHHC6 ZNF318 TBX2 CIROZ PRR5 SLURP1 ADGRG2 FSIP1 ADISSP GRK1 GPBP1L1 POU4F3 CHRNA2 KLK5 ZNF678 TRIM29 ZBTB3 HNRNPA2B1 PHACTR4 IKZF2 PSD4 NALF2 TM9SF4 GNA13 THOC1 EZH2 DLG2 HBZ TLR2 HEYL TNPO2 LSM3 NPY2R ZNF358 TFF2 ZDHHC22 RAP1A SIRT4 NKAIN2 TRIM15 SHPRH NUFIP1 LAD1 COX6B2 TES OTOP1 VPS37C SRSF2 DZIP1L INTS3 LIMD1 THEMIS2 GMDS MCM10 ELAVL3 PSME1 PEG3 ZSCAN18 MS4A3 CD2BP2 LSM7 SRRM2 USP10 GPC6 TTC31 LRP10 LMNB1 IQGAP3 GPD2 CNGA4 STK38L ASB8 TAPT1 TXLNG DEPP1 PILRB CDH16 CNOT10 TPPP IL37 SCN2A RPL18 SULF2 RAB22A WTAP PNPLA7 TRIM38 CCDC125 DHX9 SAMD9 FOXRED1 KRT1 WDR81 TPX2 CHML PAGE5 SLC17A8 PCYT1A SUN5 CAMTA1 FGFR4 ANKRD9 OR2H1 DDX54 USP6NL ZNF85 HOXC11 LMTK2 EHBP1L1 GNRH2 CPB1 EPHA1 GAB1 DKK3 SMARCC2 DCC CSN3 EBF4 TGM1 TAS2R43 EEPD1 SCG3 DDX55 ZNF596 MTIF2 ZNF48 RAB3IL1 RAB35 SMIM43 PAEP GABRR2 SH3GL1 SLC25A22 ROCK2 SBK1 CDC42EP1 MORC3 CHRDL2 RFXAP LRPPRC SRSF10 RAD23A OXT ZNF253 PGLYRP4 SYNJ2BP CREBBP HMGCL RNF144A ARHGEF1 SPIB TAFA2 DXO HEXA DCAF7 SLC39A3 KBTBD11 TMEM267 E2F1 ARID5A ZNF25 CITED2 PHOX2A ADORA2A RTTN LCOR PDLIM5 NDFIP1 RUSF1 PHF14 PDZD4 MYO1A CLDN7 ZNF561 CCDC97 RPS15A IL15 NPBWR1 MALSU1 UBA3 IL1RAPL1 XPO1 FASN ACSL5 HSF4 IFI44 AGXT ANO6 NUP35 GLRA1 IER5 SCTR COX6C SLC30A9 STC1 RAB27B MRPL2 NOCT CAST DONSON H4C7 LMNB2 PC BMP10 POTEB ONECUT2 PPP1R9A MPPED2 NIN TRIP12 ZNF562 SHROOM4 SETD2 STK33 CST5 PHF21A ENAH SLC41A1 USP47 TGIF1 REXO2 PTGDR2 HMX1 ALPK1 IL17C REM1 GALR3 RFC2 PDPN FNDC8 CRYBB3 SHKBP1 LTBP4 SF3B3 PIK3CB PPTC7 UBOX5 ZNF711 COQ10B SLC24A2 ADNP2 ERO1A UBE2N PRRC2A CHPF2 DGKG SERPINA10 PARP2 GAA HNRNPM DALRD3 AKAP13 CLIP3 PANK1 MTMR6 SEPHS2 CLASP2 KPNA4 FMOD POU3F1 HACD3 PRMT6 POLN CEP57 HMG20B WFIKKN2 USP21 MBD6 PROM1 NOL8 FBXW4 CDC37 LCK INPPL1 HSF2 COL8A2 TMEM138 ZCCHC10 CD48 CAMLG HNF4A WFIKKN1 ANXA5 PLIN4 IRX4 UTP6 SKAP2 RYR3 KDM5B LGALS1 CABP2 ZNF843 ERCC5 SLC30A7 CPA1 LRP6 UPK2 PROSER1
